Paper: PMC12283345
Gene lists read by software from the paper's tables and supplementary files (Rummagene). Names were converted to human gene symbols, whatever the organism studied; row order is not kept.

Column: 41562_2025_2145_MOESM4_ESM.xlsx-S6_Annot_prioritised_genes-Unnamed_1
Genes (222): AAR2 ACAD10 ACBD4 ACSS2 ADAM11 ADCY7 AKTIP ALDH2 ALOX5AP ANAPC7 ANTXR2 AOC2 ARHGAP27 ARL17A ARL17B ARPC3 ASIP ATP2A2 ATXN2 B3GALT4 B3GLCT BAK1 BCL11A BECN1 BMP2K BRAP BRD7 BRD9 C1QL1 C20orf173 CCDC43 CCDC63 CDC27 CDH12 CEP250 CFAP299 CFAP73 CHD9 CLPTM1L CNBD2 CNEP1R1 CPNE1 CRHR1 CUTA CUX2 CYLD DAXX DBF4B DCAKD DDX54 DLGAP4 DNAAF19 DRC10 DSN1 DTX1 EDEM2 EFCAB13 EFTUD2 EIF6 EPB41L1 ERGIC3 ERP29 FAM187A FAM216A FAM222A FGF5 FMNL1 FRY FTO FZD2 GDF5 GFAP GGT7 GJC1 GK2 GNAO1 GOSR2 GPATCH8 GPN3 GSS HEATR3 HECTD4 HEXIM1 HEXIM2 HIGD1B HMGB1 HSD17B8 HSPH1 HVCN1 IP6K3 IRX2 IRX3 IRX4 IRX5 IRX6 ITGA2B ITGB3 ITPR3 KANSL1 KATNAL1 KIF18B KIFC1 KPNB1 LEMD2 LHX5 LPCAT1 LRRC37A LRRC37A2 MAPKAPK5 MAPT MEDAG MEIOC MLN MMP2 MMP24 MRPL36 MTCL2 MYH7B MYL2 MYL4 MYL9 NAA11 NAA25 NCOA6 NDRG3 NDUFS6 NFS1 NKD1 NKD2 NMT1 NOD2 NPEPPS NSF NUDT21 OAS1 OAS2 OAS3 OGFOD1 PAPOLG PAQR3 PFDN6 PHETA1 PHF1 PHF20 PIGU PLBD2 PLCD3 PLEKHM1 PPP1CC PPTC7 PRDM8 PROCR PSME3 PTPN11 PUS10 RAB5IF RAD9B RASAL1 RBL2 RBM12 RBM39 REL RGL2 RING1 RITA1 ROMO1 RPGRIP1L RPH3A RPL6 RPRML RPS18 RXFP2 RXRB SACK1C SALL1 SAMHD1 SCAND1 SDS SDSL SH2B3 SLA2 SLC12A7 SLC39A7 SLC6A18 SLC6A19 SLC6A3 SLC8B1 SNX20 SPAG4 SPATA32 SPPL2C STH SYNGAP1 TAPBP TBKBP1 TBX21 TCTN1 TENT4B TERT TEX26 TGIF2 TGIF2-RAB5IF TLDC2 TMEM116 TOX3 TP53INP2 TPCN1 TRAFD1 TRIP13 TRPC4AP UQCC1 UQCC2 USPL1 VPS29 VPS52 VRK2 WDR46 WNT3 WNT9B ZBTB22 ZBTB9 ZDHHC11

Column: 41562_2025_2145_MOESM4_ESM.xlsx-S6_Annot_prioritised_genes-Unnamed_8
Genes (223): AAR2 ACAD10 ACBD4 ACSS2 ADAM11 ADCY7 AKTIP ALDH2 ALOX5AP ANAPC7 ANTXR2 AOC2 ARHGAP27 ARL17A ARL17B ARPC3 ASIP ATP2A2 ATXN2 B3GALT4 B3GLCT BAK1 BCL11A BECN1 BMP2K BRAP BRD7 BRD9 C1QL1 C20orf173 CCDC43 CCDC63 CDC27 CDH12 CEP250 CFAP299 CFAP73 CHD9 CLPTM1L CNBD2 CNEP1R1 CPNE1 CRHR1 CUTA CUX2 CYLD DAXX DBF4B DCAKD DDX54 DLGAP4 DNAAF19 DRC10 DSN1 DTX1 EDEM2 EFCAB13 EFTUD2 EIF6 EPB41L1 ERGIC3 ERP29 FAM187A FAM216A FAM222A FGF5 FMNL1 FNDC3A FRY FTO FZD2 GDF5 GFAP GGT7 GJC1 GK2 GNAO1 GOSR2 GPATCH8 GPN3 GSS HEATR3 HECTD4 HEXIM1 HEXIM2 HIGD1B HMGB1 HSD17B8 HSPH1 HVCN1 IP6K3 IRX2 IRX3 IRX4 IRX5 IRX6 ITGA2B ITGB3 ITPR3 KANSL1 KATNAL1 KIF18B KIFC1 KPNB1 LEMD2 LHX5 LPCAT1 LRRC37A LRRC37A2 MAPKAPK5 MAPT MEDAG MEIOC MLN MMP2 MMP24 MRPL36 MTCL2 MYH7B MYL2 MYL4 MYL9 NAA11 NAA25 NCOA6 NDRG3 NDUFS6 NFS1 NKD1 NKD2 NMT1 NOD2 NPEPPS NSF NUDT21 OAS1 OAS2 OAS3 OGFOD1 PAPOLG PAQR3 PFDN6 PHETA1 PHF1 PHF20 PIGU PLBD2 PLCD3 PLEKHM1 PPP1CC PPTC7 PRDM8 PROCR PSME3 PTPN11 PUS10 RAB5IF RAD9B RASAL1 RBL2 RBM12 RBM39 REL RGL2 RING1 RITA1 ROMO1 RPGRIP1L RPH3A RPL6 RPRML RPS18 RXFP2 RXRB SACK1C SALL1 SAMHD1 SCAND1 SDS SDSL SH2B3 SLA2 SLC12A7 SLC39A7 SLC6A18 SLC6A19 SLC6A3 SLC8B1 SNX20 SPAG4 SPATA32 SPPL2C STH SYNGAP1 TAPBP TBKBP1 TBX21 TCTN1 TENT4B TERT TEX26 TGIF2 TGIF2-RAB5IF TLDC2 TMEM116 TOX3 TP53INP2 TPCN1 TRAFD1 TRIP13 TRPC4AP UQCC1 UQCC2 USPL1 VPS29 VPS52 VRK2 WDR46 WNT3 WNT9B ZBTB22 ZBTB9 ZDHHC11
